Paper: PMC4430309
Source: Rummagene, which extracts columns of genes from supplementary tables. Genes are given as human symbols even where the study used another organism, and not in the table's order.

Column: pone.0126622.s006.xlsx-Sheet1-S6_Table_Complete_TFactS_Analysis
Caption: S1–**S6**  Complete TFactS Analysis.(XLSX)  Click here for additional data file
Genes (27): ATF1, ATF4, E2F2, E2F3, EGR1, ESR1, ETV4, FOSL1, HIF1A, JUN, JUNB, JUND, NFE2L2, NFIC, NOTCH1, PPARD, PPARG, REL, RELA, SMAD1, SMAD2, SMAD3, SMAD4, SMAD7, STAT1, TCF7L2, TF

Column: pone.0126622.s006.xlsx-TF-None-3H-regulated_TFs
Caption: S1–**S6**  Complete TFactS Analysis.(XLSX)  Click here for additional data file
Genes (121): AR, ARNT, ATF1, ATF2, ATF4, ATF6, BCL6, BRCA1, CDKN1A, CDX2, CEBPA, CEBPB, CEBPD, CEBPE, CEBPG, CREB1, CREBBP, CREM, CTNNB1, E2F1, E2F3, E2F4, EGR1, ELK1, EPAS1, ESR1, ESR2, ETS1, ETS2, ETV4, FEV, FLI1, FOS, FOSL1, FOXA1, FOXA2, FOXO1, FOXO3, FOXO4, GATA1, GATA4, GLI1, GLI2, HBP1, HIF1A, HLF, HNF1A, HNF1B, HNF4A, HOXA1, HOXB1, HOXD3, ID1, ID2, ID3, JUN, JUNB, JUND, KLF16, LEF1, MAZ, MEF2A, MITF, MYBL2, MYC, NFE2L2, NFIA, NFIC, NFKB1, NOTCH1, NOTCH2, NR2F2, OLIG1, PAX6, PGR, POU1F1, POU2F2, POU5F1, PPARD, PPARG, RARA, RARB, RARG, RBPJ, REL, RELA, RELB, REST, RUNX2, RXRA, SMAD1, SMAD2, SMAD3, SMAD4, SMAD7, SP1, SP2, SP3, SP4, SPI1, SREBF1, SREBF2, SRF, STAT1, STAT2, STAT3, STAT5A, STAT5B, STAT6, TBP, TCF7L2, TEAD1, TFAP2A, TFAP2B, TFAP2C, TP53, TRPS1, USF1, USF2, WT1, YY1

Column: pone.0126622.s006.xlsx-TF-None-3H-UP_genes
Caption: S1–**S6**  Complete TFactS Analysis.(XLSX)  Click here for additional data file
Genes (134): ADM, ALAS2, ANGPTL4, APOB, ATF4, B4GALT5, BAG3, BAMBI, BCL3, BIRC3, BTG2, CARS1, CCL20, CCL4, CCL7, CCN1, CCN2, CD14, CD55, CDC25B, CDKN1A, CEBPB, CHI3L1, CLU, CRIPTO, CSF1, CSF3R, CXCL1, CXCL10, CYP1A1, DDIT3, DIO3, DKK1, DLL1, DNAJB9, DUSP1, DUSP6, EBI3, EDN1, EGR1, EGR2, ELF3, EMP1, ENC1, EPHA2, ETS2, F3, FBLIM1, FGL2, FKBP4, FOS, FOSL1, GADD45A, GADD45B, GDF15, GPRC5A, HBB, HBEGF, HK2, HMOX1, HMX2, HSP90AA1, HSPA5, HSPB1, ICAM1, IER3, IGFBP1, IL12RB1, IL1R1, IL1R2, IL1RN, IL24, IL6, INHBA, INHBB, IRF1, ITGA5, JUN, JUNB, KLF4, KRT17, LAMC2, LDLR, LMNA, LOX, MAP3K6, MCAM, MMP12, MMP3, MMP8, MYC, NOCT, NPPC, NPY, NR1D1, NR4A1, NRARP, PDE4B, PDK4, PF4, PFKFB3, PHLDA1, PIM1, PLA2G2A, PLAUR, PPP1R15A, PTX3, RGS16, RGS2, RHOB, RUNX1, S100A10, S100A9, SAT1, SERPINE1, SERPINH1, SIM2, SLC1A5, SLC20A1, SOCS3, SPHK1, SPRY2, TFPI2, TGM1, THBD, TIMP1, TPM1, TXNRD1, UGCG, UGT8, UPP1, VGF, YBX3, ZFP36

Column: pone.0126622.s006.xlsx-TF-None-3H-Unnamed_11
Caption: S1–**S6**  Complete TFactS Analysis.(XLSX)  Click here for additional data file
Genes (122): AR, ARNT, ATF1, ATF2, ATF4, ATF6, BCL6, BRCA1, CDKN1A, CDX2, CEBPA, CEBPB, CEBPD, CEBPE, CEBPG, CREB1, CREBBP, CREM, CTNNB1, E2F1, E2F3, E2F4, EGR1, ELK1, EPAS1, ESR1, ESR2, ETS1, ETS2, ETV4, FEV, FLI1, FOS, FOSL1, FOXA1, FOXA2, FOXO1, FOXO3, FOXO4, GATA1, GATA4, GLI1, GLI2, HBP1, HIF1A, HLF, HNF1A, HNF1B, HNF4A, HOXA1, HOXB1, HOXD3, ID1, ID2, ID3, JUN, JUNB, JUND, KLF16, LEF1, MAZ, MEF2A, MITF, MYBL2, MYC, NFE2L2, NFIA, NFIC, NFKB1, NOTCH1, NOTCH2, NR2F2, OLIG1, PAX6, PGR, POU1F1, POU2F2, POU5F1, PPARD, PPARG, RARA, RARB, RARG, RBPJ, REL, RELA, RELB, REST, RUNX2, RXRA, SMAD1, SMAD2, SMAD3, SMAD4, SMAD7, SP1, SP2, SP3, SP4, SPI1, SREBF1, SREBF2, SRF, STAT1, STAT2, STAT3, STAT5A, STAT5B, STAT6, TBP, TCF7L2, TEAD1, TF, TFAP2A, TFAP2B, TFAP2C, TP53, TRPS1, USF1, USF2, WT1, YY1

Column: pone.0126622.s006.xlsx-TF-None-24H-regulated_TFs
Caption: S1–**S6**  Complete TFactS Analysis.(XLSX)  Click here for additional data file
Genes (152): AR, ARNT, ARX, ATF1, ATF2, ATF3, ATF4, BCL6, BRCA1, CDKN1A, CDX2, CEBPA, CEBPB, CEBPD, CEBPE, CEBPG, CREB1, CREBBP, CREM, CTNNB1, E2F1, E2F2, E2F3, E2F4, E2F6, EBF1, EGR1, ELF1, EPAS1, ERG, ESR1, ETS1, ETS2, ETV4, FEV, FLI1, FOS, FOSL1, FOXA1, FOXA2, FOXM1, FOXO1, FOXO3, FOXO4, GATA1, GATA2, GATA3, GATA6, GLI1, GLI2, HBP1, HES1, HIF1A, HLF, HNF1A, HNF1B, HNF4A, HOXA1, HOXA5, HOXB1, HOXC8, HOXD3, ID1, ID2, ID3, JUN, JUNB, JUND, KLF15, KLF16, LEF1, MAZ, MEF2A, MITF, MYBL1, MYBL2, MYC, MYOD1, NFATC1, NFE2L2, NFIA, NFIC, NFKB1, NFKB2, NFYA, NOTCH1, NOTCH2, NR1H2, NR1H3, NR2F1, NR2F2, NR5A1, OLIG1, ONECUT1, PAX3, PAX5, PAX6, PGR, POU1F1, POU2F1, POU2F2, POU5F1, PPARA, PPARD, PPARG, RARA, RARB, RARG, RBPJ, REL, RELA, RELB, REST, RFX1, RUNX1, RUNX2, SMAD1, SMAD2, SMAD3, SMAD4, SMAD7, SP1, SP2, SP3, SP4, SPI1, SREBF1, SREBF2, STAT1, STAT2, STAT3, STAT5A, STAT5B, STAT6, TBP, TCF7, TCF7L2, TEAD1, TEF, TFAP2A, TFAP2B, TFAP2C, THRA, THRB, TP53, TRPS1, USF1, USF2, WT1, YY1, ZBTB16, ZNF148

Column: pone.0126622.s006.xlsx-TF-None-24H-UP_genes
Caption: S1–**S6**  Complete TFactS Analysis.(XLSX)  Click here for additional data file
Genes (259): AATF, ABCC8, ACACB, ACADM, ACADSB, ACE, ACMSD, ACP3, ADM, AGT, AKR1C1, AKR1C2, AKR7A2, ANGPTL4, ANPEP, AQP1, AR, ASNS, ATF4, B4GALT5, BAG3, BCAT1, BCKDHA, BCL3, BIRC3, BMP4, BRCA1, C1QTNF3, CARS1, CASP3, CBS, CCL20, CCL3, CCL4, CCL7, CCNA2, CCNE1, CD14, CD44, CD55, CD68, CD72, CDC45, CDC6, CDKN1A, CHEK1, CHI3L1, CHRNB1, CKS1B, CLDN1, CLU, CNR1, COL6A1, COL6A3, CRIPTO, CRYZ, CSF1, CSF2RB, CSF3R, CSRP2, CTF1, CTSD, CXCL1, CXCL10, CXCL12, CYP1A1, CYP1B1, CYP2E1, DDC, DES, DLL1, DPP4, DUSP4, E2F1, EBI3, EDN3, EGFR, EHHADH, ELF3, EMP1, ENC1, EPHA2, ESR1, EXO1, FA2H, FABP3, FAH, FBLIM1, FBP1, FCER2, FGA, FGB, FGL2, FMO1, FOLH1, FOSL1, G6PC1, GADD45B, GAMT, GC, GCGR, GCLC, GCLM, GCM1, GDF15, GPRC5A, GPX2, GRPR, GSTT2, HBEGF, HK2, HMOX1, HNF4A, HSD11B1, HSD17B1, HSP90AA1, HSPB1, ICAM1, ID4, IGFBP5, IL12RB1, IL1R1, IL1RN, IL24, IL6, INHBA, INHBB, IRF1, ISG20, ITGA5, ITGAM, JUNB, KHK, KLF5, KRT14, KRT16, KRT17, LAMB3, LAMC2, LDLR, LGALS1, LGALS3, LITAF, LMO1, LOX, MACROD1, MAP3K6, MCM2, MCM3, MCM5, MCM6, MME, MMP3, MMP7, MMP8, MSR1, MTAP, MYBL1, MYBL2, MYC, MYH9, NOP56, NPM1, NPY, NQO1, NQO2, NR1H4, NRARP, NRAS, NT5E, NUCLEOLIN, OAT, PANK1, PAPSS2, PCCA, PCK1, PCNA, PCSK6, PDE4C, PDGFC, PDK4, PF4, PHLDA1, PINK1, PKLR, PKP1, PLA2G2A, PLAUR, PLK4, POLA2, POLD1, POLD2, POLE2, PPARA, PPARGC1A, PPP1R15A, PRG4, PRLR, PROC, PRODH2, PSMB8, PTH1R, PTX3, PYCR1, RAD51, RAN, RANBP1, RARRES1, RCN1, RETN, RGN, RGS16, RPL6, RPS12, RPS15A, RUNX1, S100A10, S100A6, S100A9, SDC1, SEMA3C, SERPINE1, SERPINF2, SIM2, SLC1A5, SLC22A2, SLC22A5, SLC22A8, SLC2A4, SLC39A8, SLC5A1, SLC9A3, SOCS3, SRM, SRR, SYN1, TAGLN, TF, TFF3, TFPI2, TGFA, TGFB2, TGFBI, TGM1, THRB, TIAM1, TIMP1, TNFRSF11B, TPM1, TRPV6, TST, TTC9, TXNRD1, UGCG, UGT2B7, UHRF1, UPP1, VIM, YBX3

Column: pone.0126622.s006.xlsx-TF-None-24H-Unnamed_11
Caption: S1–**S6**  Complete TFactS Analysis.(XLSX)  Click here for additional data file
Genes (153): AR, ARNT, ARX, ATF1, ATF2, ATF3, ATF4, BCL6, BRCA1, CDKN1A, CDX2, CEBPA, CEBPB, CEBPD, CEBPE, CEBPG, CREB1, CREBBP, CREM, CTNNB1, E2F1, E2F2, E2F3, E2F4, E2F6, EBF1, EGR1, ELF1, EPAS1, ERG, ESR1, ETS1, ETS2, ETV4, FEV, FLI1, FOS, FOSL1, FOXA1, FOXA2, FOXM1, FOXO1, FOXO3, FOXO4, GATA1, GATA2, GATA3, GATA6, GLI1, GLI2, HBP1, HES1, HIF1A, HLF, HNF1A, HNF1B, HNF4A, HOXA1, HOXA5, HOXB1, HOXC8, HOXD3, ID1, ID2, ID3, JUN, JUNB, JUND, KLF15, KLF16, LEF1, MAZ, MEF2A, MITF, MYBL1, MYBL2, MYC, MYOD1, NFATC1, NFE2L2, NFIA, NFIC, NFKB1, NFKB2, NFYA, NOTCH1, NOTCH2, NR1H2, NR1H3, NR2F1, NR2F2, NR5A1, OLIG1, ONECUT1, PAX3, PAX5, PAX6, PGR, POU1F1, POU2F1, POU2F2, POU5F1, PPARA, PPARD, PPARG, RARA, RARB, RARG, RBPJ, REL, RELA, RELB, REST, RFX1, RUNX1, RUNX2, SMAD1, SMAD2, SMAD3, SMAD4, SMAD7, SP1, SP2, SP3, SP4, SPI1, SREBF1, SREBF2, STAT1, STAT2, STAT3, STAT5A, STAT5B, STAT6, TBP, TCF7, TCF7L2, TEAD1, TEF, TF, TFAP2A, TFAP2B, TFAP2C, THRA, THRB, TP53, TRPS1, USF1, USF2, WT1, YY1, ZBTB16, ZNF148

Column: pone.0126622.s006.xlsx-TF-None-120H-regulated_TFs
Caption: S1–**S6**  Complete TFactS Analysis.(XLSX)  Click here for additional data file
Genes (105): AR, ARNT, ATF1, ATF2, ATF3, ATF4, BCL6, BRCA1, CDKN1A, CEBPA, CEBPB, CEBPD, CEBPE, CEBPG, CREB1, CTNNB1, E2F1, E2F2, E2F3, EBF1, EGR1, EP300, ERG, ESR1, ETS1, ETV4, FOS, FOSL1, FOXA2, FOXM1, FOXO1, FOXO3, GATA2, GATA3, GLI1, GLI2, HBP1, HIF1A, HNF1A, HNF1B, HNF4A, HOXA5, HOXC8, JUN, JUNB, JUND, KLF15, KLF16, LEF1, MAZ, MEF2A, MYBL2, MYC, NFATC1, NFATC2, NFE2L2, NFIA, NFIC, NFKB1, NFYA, NOTCH1, NR2F1, PAX6, PDX1, PGR, POU1F1, POU2F2, PPARG, RARB, RBPJ, REL, RELA, REST, RUNX1, RUNX2, SMAD1, SMAD2, SMAD3, SMAD4, SMAD7, SP1, SP2, SP3, SPI1, SREBF1, SREBF2, STAT1, STAT2, STAT3, STAT5A, STAT5B, TBP, TCF7, TCF7L2, TEAD1, TFAP2A, TFAP2C, TP53, USF1, USF2, VDR, WT1, YY1, ZBTB16, ZNF148

Column: pone.0126622.s006.xlsx-TF-None-120H-UP_genes
Caption: S1–**S6**  Complete TFactS Analysis.(XLSX)  Click here for additional data file
Genes (76): A2M, ACADSB, ADAM19, AGT, BCL3, BLVRA, CCNA2, CCNB1, CD14, CD44, CKS1B, CLDN1, CLU, CNR1, COL1A1, COL4A1, COL4A2, COL5A1, COL6A1, COL6A2, COL6A3, CP, CYP1A1, CYP24A1, EDN3, ESR1, FA2H, FBLIM1, FGA, FGB, FGF10, FN1, FOXM1, GC, GCGR, GCM1, GDF15, GPX2, GRPR, HSD17B1, ID4, IGF1, IL12RB1, IL24, INHBA, LOX, MCM3, MCM6, MRC1, MSR1, MYBL2, MYC, NPPC, OAT, ODC1, PSMB8, PTGS2, PYCR1, RCN1, REN, RGN, S100A10, SLC22A2, SLC2A2, SLC2A4, SLC9A3, SOCS3, TAGLN, TFF3, TGFB2, TIMP1, TNFRSF11B, TPM1, TRPV6, TTC9, VIM

Column: pone.0126622.s006.xlsx-TF-None-120H-Unnamed_11
Caption: S1–**S6**  Complete TFactS Analysis.(XLSX)  Click here for additional data file
Genes (106): AR, ARNT, ATF1, ATF2, ATF3, ATF4, BCL6, BRCA1, CDKN1A, CEBPA, CEBPB, CEBPD, CEBPE, CEBPG, CREB1, CTNNB1, E2F1, E2F2, E2F3, EBF1, EGR1, EP300, ERG, ESR1, ETS1, ETV4, FOS, FOSL1, FOXA2, FOXM1, FOXO1, FOXO3, GATA2, GATA3, GLI1, GLI2, HBP1, HIF1A, HNF1A, HNF1B, HNF4A, HOXA5, HOXC8, JUN, JUNB, JUND, KLF15, KLF16, LEF1, MAZ, MEF2A, MYBL2, MYC, NFATC1, NFATC2, NFE2L2, NFIA, NFIC, NFKB1, NFYA, NOTCH1, NR2F1, PAX6, PDX1, PGR, POU1F1, POU2F2, PPARG, RARB, RBPJ, REL, RELA, REST, RUNX1, RUNX2, SMAD1, SMAD2, SMAD3, SMAD4, SMAD7, SP1, SP2, SP3, SPI1, SREBF1, SREBF2, STAT1, STAT2, STAT3, STAT5A, STAT5B, TBP, TCF7, TCF7L2, TEAD1, TF, TFAP2A, TFAP2C, TP53, USF1, USF2, VDR, WT1, YY1, ZBTB16, ZNF148

Column: pone.0126622.s006.xlsx-TF-Dex-3H-regulated_TFs
Caption: S1–**S6**  Complete TFactS Analysis.(XLSX)  Click here for additional data file
Genes (121): AR, ATF1, ATF2, ATF3, ATF4, ATF6, BRCA1, CDKN1A, CDX2, CEBPA, CEBPB, CEBPD, CEBPE, CEBPG, CREB1, CREBBP, CREM, CTNNB1, E2F1, E2F3, E2F4, EGR1, ELK1, EPAS1, ERG, ESR1, ESR2, ETS1, ETS2, ETV4, FEV, FLI1, FOS, FOSL1, FOXA1, FOXA2, FOXO1, FOXO3, FOXO4, GATA1, GATA4, GLI1, GLI2, HBP1, HIF1A, HLF, HNF1A, HNF1B, HNF4A, HOXA1, HOXA5, HOXB1, ID1, ID2, ID3, JUN, JUNB, JUND, LEF1, MAZ, MEF2A, MITF, MYBL1, MYBL2, MYC, NFATC1, NFATC2, NFE2L2, NFIA, NFIC, NFKB1, NOTCH1, NOTCH2, NR2F2, OLIG1, PGR, POU1F1, POU2F2, POU5F1, PPARA, PPARD, PPARG, RARA, RARB, RBPJ, REL, RELA, RELB, RUNX2, RXRA, SMAD1, SMAD2, SMAD3, SMAD4, SMAD7, SP1, SP2, SP3, SP4, SPI1, SREBF1, SREBF2, SRF, STAT1, STAT3, STAT5A, STAT5B, STAT6, TBP, TCF7L2, TFAP2A, TFAP2B, TFAP2C, TFAP4, TP53, TRPS1, USF1, USF2, WT1, YY1, ZNF148

Column: pone.0126622.s006.xlsx-TF-Dex-3H-UP_genes
Caption: S1–**S6**  Complete TFactS Analysis.(XLSX)  Click here for additional data file
Genes (147): ADM, ANGPTL4, APOB, ARHGAP26, ARL4A, ASNS, ATF4, B4GALT5, BACH1, BAG3, BAMBI, BCO1, BIRC3, BRD2, BTG2, CARS1, CBLB, CCL20, CCN1, CCN2, CD14, CDH3, CDKN1A, CEBPB, CITED2, CLDN1, CLU, CSF1, CSF3, CTF1, CX3CR1, CXCL1, CXCL10, DDIT3, DIO3, DKK1, DLL1, DNAJB9, DUSP1, DUSP6, EBI3, EDN1, EGR1, EGR2, ELF3, EMP1, ENC1, EPHA2, ETS2, F3, FBLIM1, FGA, FGL2, FKBP4, FKBP5, FOS, FOSL1, FZD2, GADD45A, GADD45B, GAL, GDF15, GPRC5A, H4C14, HBB, HBEGF, HERPUD1, HK2, HMOX1, HMX2, HSP90AA1, HSPA5, HSPB1, ICAM1, IGFBP1, IL1R1, IL1R2, IL6, INHBB, JUN, JUNB, KLF4, KLF5, KRT17, LAIR1, LAMC2, LDLR, LMNA, LOX, MAP3K6, MAP3K8, MCAM, MRC1, MYC, NFKBIA, NOCT, NPPC, NPY, NR1D1, NR4A1, PDK4, PENK, PER1, PF4, PFKFB3, PHLDA1, PIM1, PLAUR, PLXNA2, PMAIP1, PPP1R15A, PTHLH, PTPN1, PTX3, RGS16, RGS2, RHOB, RUNX1, S100A10, SAT1, SDS, SERPINE1, SERPINH1, SERTAD1, SLC1A5, SLC20A1, SOCS3, SPHK1, SPRY2, STEAP4, SYNM, TFPI2, TGFB2, TGM1, THBD, TIMP1, TMOD1, TNFSF10, TP53INP1, TSC22D3, TXNRD1, UGCG, UGT8, UPP1, VGF, VIM, ZFP36

Column: pone.0126622.s006.xlsx-TF-Dex-3H-Unnamed_11
Caption: S1–**S6**  Complete TFactS Analysis.(XLSX)  Click here for additional data file
Genes (122): AR, ATF1, ATF2, ATF3, ATF4, ATF6, BRCA1, CDKN1A, CDX2, CEBPA, CEBPB, CEBPD, CEBPE, CEBPG, CREB1, CREBBP, CREM, CTNNB1, E2F1, E2F3, E2F4, EGR1, ELK1, EPAS1, ERG, ESR1, ESR2, ETS1, ETS2, ETV4, FEV, FLI1, FOS, FOSL1, FOXA1, FOXA2, FOXO1, FOXO3, FOXO4, GATA1, GATA4, GLI1, GLI2, HBP1, HIF1A, HLF, HNF1A, HNF1B, HNF4A, HOXA1, HOXA5, HOXB1, ID1, ID2, ID3, JUN, JUNB, JUND, LEF1, MAZ, MEF2A, MITF, MYBL1, MYBL2, MYC, NFATC1, NFATC2, NFE2L2, NFIA, NFIC, NFKB1, NOTCH1, NOTCH2, NR2F2, OLIG1, PGR, POU1F1, POU2F2, POU5F1, PPARA, PPARD, PPARG, RARA, RARB, RBPJ, REL, RELA, RELB, RUNX2, RXRA, SMAD1, SMAD2, SMAD3, SMAD4, SMAD7, SP1, SP2, SP3, SP4, SPI1, SREBF1, SREBF2, SRF, STAT1, STAT3, STAT5A, STAT5B, STAT6, TBP, TCF7L2, TF, TFAP2A, TFAP2B, TFAP2C, TFAP4, TP53, TRPS1, USF1, USF2, WT1, YY1, ZNF148

Column: pone.0126622.s006.xlsx-TF-Dex-24H-regulated_TFs
Caption: S1–**S6**  Complete TFactS Analysis.(XLSX)  Click here for additional data file
Genes (123): AR, ARNT, ATF1, ATF2, ATF3, ATF4, BRCA1, CDKN1A, CDX2, CEBPA, CEBPB, CEBPD, CEBPE, CEBPG, CREB1, CTNNB1, E2F1, E2F2, E2F3, E2F4, E2F6, EBF1, EGR1, ERG, ESR1, ETS1, ETS2, ETV4, FEV, FLI1, FOS, FOSL1, FOXA1, FOXA2, FOXM1, FOXO1, FOXO3, FOXO4, GATA2, GATA3, GATA6, GLI1, GLI2, HBP1, HES1, HIF1A, HNF1A, HNF1B, HNF4A, HOXA5, HOXC8, ID1, ID2, ID3, JUN, JUNB, JUND, KLF16, LEF1, MAZ, MITF, MYBL2, MYC, MYOD1, NFE2L2, NFIA, NFIC, NFKB1, NFYA, NOTCH1, NOTCH2, NR2F1, NR2F2, NR5A1, ONECUT1, PAX3, PAX5, PAX6, PGR, POU1F1, POU2F2, POU5F1, PPARA, PPARD, PPARG, RARA, RARB, RBPJ, RELA, REST, RFX1, RUNX1, RUNX2, SMAD1, SMAD2, SMAD3, SMAD4, SMAD7, SP1, SP3, SP4, SPI1, SREBF1, STAT1, STAT2, STAT3, STAT5A, STAT5B, TBP, TCF7, TCF7L2, TFAP2A, TFAP2B, TFAP2C, TFAP4, THRA, THRB, TP53, USF1, USF2, YY1, ZBTB16, ZNF148

Column: pone.0126622.s006.xlsx-TF-Dex-24H-UP_genes
Caption: S1–**S6**  Complete TFactS Analysis.(XLSX)  Click here for additional data file
Genes (138): A2M, ABCC8, ACADSB, ACMSD, AGT, AKR7A2, ANGPTL4, ANPEP, AR, ASNS, B4GALT5, BCKDHA, BMP4, BRCA1, C1QTNF3, CBS, CCL20, CCNA2, CCNE1, CD44, CDC45, CDC6, CDKN1A, CHEK1, CKS1B, CLCA2, CLDN1, CLTRN, CLU, COL4A1, COL6A1, COL6A2, COL7A1, CP, CRIPTO, CRYZ, CSF2RB, CXCL12, CYP11A1, CYP1A1, DBP, DDC, DES, E2F1, EHHADH, ESR1, EXO1, FBLIM1, FCER2, FGB, FGL2, FMO1, FOSL1, GADD45B, GAL, GAMT, GATM, GC, GCGR, GCLC, GCM1, GDF15, GPRC5A, GPX2, GRPR, GSTM2, H2AC21, HBEGF, HMOX1, HNF4A, HSD17B1, HSPB1, ID4, IGF1, IGFBP1, IGFBP5, IMPDH2, ISG20, LAMC2, LGALS3, LOX, LRP2, MAP3K6, MCM2, MCM3, MCM5, MCM6, MME, MRC1, MSR1, MYBL1, MYBL2, MYC, NPM1, NPPC, NPY, NQO1, NQO2, NT5E, OAT, PAH, PANK1, PCNA, PDGFC, PDK4, PENK, PINK1, PLAUR, PLK4, POLA2, POLD1, POLD2, POLE2, PRG4, PRLR, PROC, RAD51, RANBP1, RGN, S100A10, S100A6, SERPINF2, SLC22A2, SLC22A8, SLC39A8, SLC9A3, SOCS3, SRM, TFF3, TGFBI, TGM1, TGM3, TIMP1, TNFRSF11B, TTC9, UHRF1, UPP1, VIM

Column: pone.0126622.s006.xlsx-TF-Dex-24H-Unnamed_11
Caption: S1–**S6**  Complete TFactS Analysis.(XLSX)  Click here for additional data file
Genes (124): AR, ARNT, ATF1, ATF2, ATF3, ATF4, BRCA1, CDKN1A, CDX2, CEBPA, CEBPB, CEBPD, CEBPE, CEBPG, CREB1, CTNNB1, E2F1, E2F2, E2F3, E2F4, E2F6, EBF1, EGR1, ERG, ESR1, ETS1, ETS2, ETV4, FEV, FLI1, FOS, FOSL1, FOXA1, FOXA2, FOXM1, FOXO1, FOXO3, FOXO4, GATA2, GATA3, GATA6, GLI1, GLI2, HBP1, HES1, HIF1A, HNF1A, HNF1B, HNF4A, HOXA5, HOXC8, ID1, ID2, ID3, JUN, JUNB, JUND, KLF16, LEF1, MAZ, MITF, MYBL2, MYC, MYOD1, NFE2L2, NFIA, NFIC, NFKB1, NFYA, NOTCH1, NOTCH2, NR2F1, NR2F2, NR5A1, ONECUT1, PAX3, PAX5, PAX6, PGR, POU1F1, POU2F2, POU5F1, PPARA, PPARD, PPARG, RARA, RARB, RBPJ, RELA, REST, RFX1, RUNX1, RUNX2, SMAD1, SMAD2, SMAD3, SMAD4, SMAD7, SP1, SP3, SP4, SPI1, SREBF1, STAT1, STAT2, STAT3, STAT5A, STAT5B, TBP, TCF7, TCF7L2, TF, TFAP2A, TFAP2B, TFAP2C, TFAP4, THRA, THRB, TP53, USF1, USF2, YY1, ZBTB16, ZNF148

Column: pone.0126622.s006.xlsx-TF-Dex-120H-regulated_TFs
Caption: S1–**S6**  Complete TFactS Analysis.(XLSX)  Click here for additional data file
Genes (151): AR, ARNT, ARX, ATF1, ATF2, ATF3, ATF4, BCL6, BRCA1, CDKN1A, CDX1, CDX2, CEBPA, CEBPB, CEBPD, CEBPE, CEBPG, CREB1, CREM, CTNNB1, CUX1, DLX1, DLX2, E2F1, E2F2, E2F3, E2F4, E2F6, EBF1, EGR1, EGR2, ELF1, ELK1, EP300, ERG, ESR1, ETS1, ETS2, ETV4, FEV, FLI1, FOS, FOSL1, FOXA2, FOXM1, FOXO1, FOXO3, FOXP1, GATA1, GATA2, GATA3, GATA4, GLI1, GLI2, HBP1, HES1, HIF1A, HLF, HMGA1, HMGA2, HNF1A, HNF1B, HNF4A, HOXA1, HOXA5, HOXC8, HOXD3, ID2, ID3, JUN, JUNB, JUND, KLF15, KLF16, LEF1, MAZ, MEF2A, MITF, MYBL2, MYC, MYOD1, NFATC1, NFATC2, NFE2L2, NFIA, NFIC, NFKB1, NFYA, NOTCH1, NR1H2, NR1H3, NR2F1, PAX2, PAX3, PAX6, PAX8, PDX1, PGR, POU1F1, POU2F1, POU2F2, POU5F1, PPARA, PPARD, PPARG, RARA, RARB, RBPJ, REL, RELA, REST, RUNX1, RUNX2, RXRA, SMAD1, SMAD2, SMAD3, SMAD4, SMAD7, SOX10, SOX9, SP1, SP2, SP3, SPI1, SREBF1, SREBF2, SRF, STAT1, STAT2, STAT3, STAT5A, STAT5B, TBP, TCF3, TCF7, TCF7L2, TEAD1, TFAP2A, TFAP2C, THRA, THRB, TP53, TRPS1, USF1, USF2, VDR, WT1, YY1, ZBTB16, ZNF148

Column: pone.0126622.s006.xlsx-TF-Dex-120H-UP_genes
Caption: S1–**S6**  Complete TFactS Analysis.(XLSX)  Click here for additional data file
Genes (201): A2M, ABCA1, ABCC8, ACADSB, ADA, ADAM12, ADAM19, ADH6, AGT, AKR1C2, ALAS2, ALOX5, ALOX5AP, ANGPTL4, B4GALT5, BCL3, BCO1, BIRC3, BLVRA, BMP1, BMP4, BRCA1, C1QTNF3, C3, CBS, CCNA2, CCNB1, CCNB2, CD14, CD28, CD44, CD68, CDC6, CKS1B, CLCA1, CLDN1, CLU, CNR1, COL1A1, COL1A2, COL3A1, COL4A1, COL4A2, COL5A1, COL5A2, COL6A1, COL6A2, COL6A3, COL7A1, CP, CPT1B, CRYAB, CSF1, CSF1R, CSF3R, CTSD, CTSK, CYP1A1, CYP1B1, CYP24A1, DES, DIO3, DKK1, DSG2, DUSP4, E2F1, EBI3, EDN1, EDN3, ENC1, ESR1, EZH2, FA2H, FBLIM1, FBN1, FGA, FGB, FGF10, FGG, FMO1, FN1, FOLH1, FOXM1, GAMT, GC, GCGR, GCM1, GDF15, GJA1, GJB1, GPX2, GRPR, H2AC21, HBB, HERPUD1, HMGB2, HMOX1, HSD17B1, ICAM1, ID4, IGFBP5, IL12RB1, IL24, INHBA, IRF1, ITGA5, ITGAL, ITGAM, KHK, KIF11, LAIR1, LAMC2, LCP1, LGALS1, LHFPL6, LMO1, LOX, MAT2A, MCAM, MCM3, MCM5, MCM6, MMP7, MRC1, MSR1, MYBL2, MYC, MYH9, NCAM1, NKD1, NPM1, NPPC, NQO2, NR1D1, NR4A1, NRARP, NRP2, OAT, ODC1, PANK1, PCSK6, PDE4C, PDGFB, PIK3R1, PKP1, PLK1, PLK4, POLE2, PPARA, PRDX4, PROC, PRRX1, PSMB8, PTGS2, PTTG1, RAC2, RAD51, RANBP1, RCN1, REN, RGN, RGS16, RPL6, RUNX1, S100A10, SERPINB9, SFRP1, SFRP2, SIM2, SLC22A2, SLC2A2, SLC2A4, SLC39A8, SLC9A3, SOCS3, SPAG5, SPI1, STMN1, SYN1, TAGLN, TFF3, TGFB1, TGFB2, TGFB3, TIMP1, TIMP3, TLR2, TNFRSF11B, TOP2A, TPM1, TRIP13, TRPV6, TSC22D1, TTC9, UBE2C, UGT2B7, UGT8, UHRF1, VAV1, VIM, WAS

Column: pone.0126622.s006.xlsx-TF-Dex-120H-Unnamed_11
Caption: S1–**S6**  Complete TFactS Analysis.(XLSX)  Click here for additional data file
Genes (152): AR, ARNT, ARX, ATF1, ATF2, ATF3, ATF4, BCL6, BRCA1, CDKN1A, CDX1, CDX2, CEBPA, CEBPB, CEBPD, CEBPE, CEBPG, CREB1, CREM, CTNNB1, CUX1, DLX1, DLX2, E2F1, E2F2, E2F3, E2F4, E2F6, EBF1, EGR1, EGR2, ELF1, ELK1, EP300, ERG, ESR1, ETS1, ETS2, ETV4, FEV, FLI1, FOS, FOSL1, FOXA2, FOXM1, FOXO1, FOXO3, FOXP1, GATA1, GATA2, GATA3, GATA4, GLI1, GLI2, HBP1, HES1, HIF1A, HLF, HMGA1, HMGA2, HNF1A, HNF1B, HNF4A, HOXA1, HOXA5, HOXC8, HOXD3, ID2, ID3, JUN, JUNB, JUND, KLF15, KLF16, LEF1, MAZ, MEF2A, MITF, MYBL2, MYC, MYOD1, NFATC1, NFATC2, NFE2L2, NFIA, NFIC, NFKB1, NFYA, NOTCH1, NR1H2, NR1H3, NR2F1, PAX2, PAX3, PAX6, PAX8, PDX1, PGR, POU1F1, POU2F1, POU2F2, POU5F1, PPARA, PPARD, PPARG, RARA, RARB, RBPJ, REL, RELA, REST, RUNX1, RUNX2, RXRA, SMAD1, SMAD2, SMAD3, SMAD4, SMAD7, SOX10, SOX9, SP1, SP2, SP3, SPI1, SREBF1, SREBF2, SRF, STAT1, STAT2, STAT3, STAT5A, STAT5B, TBP, TCF3, TCF7, TCF7L2, TEAD1, TF, TFAP2A, TFAP2C, THRA, THRB, TP53, TRPS1, USF1, USF2, VDR, WT1, YY1, ZBTB16, ZNF148

Column: pone.0126622.s006.xlsx-TF-VPA-3H-regulated_TFs
Caption: S1–**S6**  Complete TFactS Analysis.(XLSX)  Click here for additional data file
Genes (99): AR, ATF1, ATF2, ATF4, ATF6, CDKN1A, CDX2, CEBPA, CEBPB, CEBPD, CEBPE, CEBPG, CREB1, CREM, CTNNB1, E2F1, E2F3, E2F4, EGR1, EPAS1, ESR1, ETS1, ETS2, ETV4, FEV, FLI1, FOS, FOSL1, FOXA1, FOXA2, FOXO1, FOXO3, FOXO4, GATA1, GATA4, GLI1, GLI2, HBP1, HIF1A, HNF1B, HNF4A, ID1, ID2, ID3, JUN, JUNB, JUND, LEF1, MAZ, MEF2A, MITF, MYBL2, MYC, NFE2L2, NFIA, NFIC, NFKB1, NOTCH1, NOTCH2, OLIG1, PGR, POU1F1, POU2F2, PPARD, PPARG, RARA, RARB, RARG, RBPJ, REL, RELA, RELB, RUNX2, SMAD1, SMAD2, SMAD3, SMAD4, SMAD7, SP1, SP2, SP3, SP4, SPI1, SREBF1, STAT1, STAT3, STAT5A, STAT5B, STAT6, TBP, TCF7L2, TFAP2A, TFAP2B, TFAP2C, TP53, USF1, USF2, WT1, YY1

Column: pone.0126622.s006.xlsx-TF-VPA-3H-UP_genes
Caption: S1–**S6**  Complete TFactS Analysis.(XLSX)  Click here for additional data file
Genes (57): ADM, ANGPTL4, ATF4, B4GALT5, BACH1, BAG3, BAMBI, CARS1, CDKN1A, CEBPB, CNR1, CSF1, CTF1, CXCL1, CXCL10, DDIT3, DKK1, DLL1, DNAJB9, EDN1, FGL2, FOSL1, GADD45B, GDF15, HBEGF, HERPUD1, HK2, HMOX1, HSP90AA1, HSPA5, HSPB1, ICAM1, IGFBP1, IL6, INHBB, JUN, JUNB, KLF4, MAP3K6, MYC, NPPC, PDK4, PHLDA1, PLAUR, PPP1R15A, PTX3, RGS16, S100A9, SERPINE1, SLC1A5, SLC20A1, SOCS3, SPHK1, TFPI2, TNFRSF10B, TNFSF10, UPP1

Column: pone.0126622.s006.xlsx-TF-VPA-3H-Unnamed_11
Caption: S1–**S6**  Complete TFactS Analysis.(XLSX)  Click here for additional data file
Genes (100): AR, ATF1, ATF2, ATF4, ATF6, CDKN1A, CDX2, CEBPA, CEBPB, CEBPD, CEBPE, CEBPG, CREB1, CREM, CTNNB1, E2F1, E2F3, E2F4, EGR1, EPAS1, ESR1, ETS1, ETS2, ETV4, FEV, FLI1, FOS, FOSL1, FOXA1, FOXA2, FOXO1, FOXO3, FOXO4, GATA1, GATA4, GLI1, GLI2, HBP1, HIF1A, HNF1B, HNF4A, ID1, ID2, ID3, JUN, JUNB, JUND, LEF1, MAZ, MEF2A, MITF, MYBL2, MYC, NFE2L2, NFIA, NFIC, NFKB1, NOTCH1, NOTCH2, OLIG1, PGR, POU1F1, POU2F2, PPARD, PPARG, RARA, RARB, RARG, RBPJ, REL, RELA, RELB, RUNX2, SMAD1, SMAD2, SMAD3, SMAD4, SMAD7, SP1, SP2, SP3, SP4, SPI1, SREBF1, STAT1, STAT3, STAT5A, STAT5B, STAT6, TBP, TCF7L2, TF, TFAP2A, TFAP2B, TFAP2C, TP53, USF1, USF2, WT1, YY1

Column: pone.0126622.s006.xlsx-TF-VPA-24H-regulated_TFs
Caption: S1–**S6**  Complete TFactS Analysis.(XLSX)  Click here for additional data file
Genes (156): AR, ARNT, ARX, ATF1, ATF2, ATF3, ATF4, BRCA1, CDKN1A, CDX2, CEBPA, CEBPB, CEBPD, CEBPE, CEBPG, CREB1, CREBBP, CREM, CTNNB1, E2F1, E2F2, E2F3, E2F4, E2F6, EBF1, EGR1, EGR2, EP300, EPAS1, ERG, ESR1, ETS1, ETS2, ETV4, FEV, FLI1, FOS, FOSL1, FOXA2, FOXM1, FOXO1, FOXO3, FOXO4, GABPA, GATA1, GATA2, GATA3, GATA6, GLI1, GLI2, HBP1, HES1, HIF1A, HLF, HNF1A, HNF1B, HNF4A, HOXA1, HOXA5, HOXB1, HOXC8, HOXD3, ID1, ID2, ID3, JUN, JUNB, JUND, KLF15, KLF16, LEF1, MAZ, MEF2A, MITF, MYBL1, MYBL2, MYC, MYOD1, NFATC1, NFATC2, NFE2L2, NFIA, NFIC, NFKB1, NFYA, NOTCH1, NOTCH2, NR1H2, NR1H3, NR1H4, NR2F1, NR2F2, NR5A1, OLIG1, ONECUT1, PAX3, PAX5, PAX6, PAX8, PGR, POU1F1, POU2F1, POU2F2, POU5F1, PPARA, PPARD, PPARG, RARA, RARB, RARG, RBPJ, REL, RELA, RELB, REST, RFX1, RUNX1, RUNX2, SMAD1, SMAD2, SMAD3, SMAD4, SMAD7, SOX10, SP1, SP2, SP3, SP4, SPI1, SREBF1, SREBF2, STAT1, STAT2, STAT3, STAT5A, STAT5B, STAT6, TBP, TCF7, TCF7L2, TEAD1, TEF, TFAP2A, TFAP2B, TFAP2C, THRA, THRB, TP53, TRPS1, USF1, USF2, VDR, WT1, YY1, ZBTB16, ZNF148

Column: pone.0126622.s006.xlsx-TF-VPA-24H-UP_genes
Caption: S1–**S6**  Complete TFactS Analysis.(XLSX)  Click here for additional data file
Genes (269): A2M, ABCC8, ACACB, ACADM, ACADSB, ACMSD, ACP3, ADAM12, ADAM19, AGT, AKR7A2, ALDH9A1, ANGPTL4, ANPEP, AR, ASNS, B4GALT5, BAK1, BARD1, BCAT1, BCKDHA, BCL3, BIRC3, BLVRA, BMP1, BMP4, BRCA1, BRCA2, C1QTNF3, CAD, CALB1, CAT, CBS, CCL20, CCL3, CCL4, CCNA2, CCNB1, CCNE1, CD14, CD44, CD72, CD79A, CDC25C, CDC45, CDC6, CDKN1A, CHEK1, CHI3L1, CHRNB1, CKS1B, CLDN1, CLU, CNR1, COL4A1, COL5A1, COL6A1, COL6A2, COL6A3, COL7A1, CRIPTO, CRYZ, CSF1, CSF2RB, CSF3R, CTSD, CXCL1, CXCL10, CXCL12, CYP1A1, CYP1B1, CYP24A1, CYP2E1, DCK, DDC, DES, DNMT1, DSG2, DUSP4, E2F1, EDN1, EDN3, EHHADH, ENC1, EPHA2, ESR1, EXO1, EZH2, FA2H, FABP3, FAH, FANCA, FBLIM1, FBLN1, FBP1, FCER2, FCGR3A, FGA, FGB, FGG, FMO1, FOLH1, FOSL1, FOXM1, GAMT, GBP2, GC, GCGR, GCLC, GCM1, GJB1, GPRC5A, GPX2, GRPR, H2AC21, H2AX, HBEGF, HMGB2, HMOX1, HNF4A, HSD17B1, HSPB1, ICAM1, ID4, IGF1, IGFBP3, IGFBP5, IL12RB1, IL1R1, IL1RN, IL24, IMPDH2, INHBA, INHBB, IRF1, ISG20, ITGA5, ITGAL, ITGAM, ITGB2, KHK, KRT14, KRT17, LAMB3, LAMC2, LDLR, LGALS1, LGALS3, LMNB2, LMO1, LOX, LPL, LSP1, MACROD1, MAD2L1, MAP3K6, MCCC2, MCM2, MCM3, MCM5, MCM6, MME, MMP12, MMP3, MSR1, MTAP, MYBL2, MYC, MYH9, NAP1L1, NOP56, NPM1, NPY, NQO1, NQO2, NR0B2, NRAS, NT5E, NUCLEOLIN, OAT, PAH, PANK1, PAPSS2, PCNA, PCSK6, PDE4C, PHLDA1, PINK1, PKLR, PKP1, PLA2G2A, PLAUR, PLK1, PLK4, PMF1, POLA1, POLA2, POLD1, POLD2, POLE2, PPARA, PPARGC1A, PRLR, PROC, PRODH2, PRRX1, PSMB8, PTGS2, PTH1R, PTTG1, PTX3, PYCR1, RAC2, RAD51, RAN, RANBP1, RARRES1, RBL1, RCN1, RFC2, RGN, RGS16, RPL13, RPL6, RUNX1, S100A10, S100A6, S100A9, SCARB1, SDC1, SERPINE1, SERPINF2, SLC1A5, SLC22A2, SLC22A8, SLC2A4, SLC39A8, SLC9A3, SNRPA, SOCS3, SPAG5, SRM, SYN1, TAGLN, TFF3, TGFB1, TGFB2, TGFBI, TGM1, THRB, TIMP1, TMPO, TNFRSF11B, TOP2A, TP53, TPM1, TRIP13, TRPV6, TST, TTC9, UBE2C, UCHL3, UGT2B7, UGT8, UHRF1, UPP1, VIM, YBX3, YWHAH

Column: pone.0126622.s006.xlsx-TF-VPA-24H-Unnamed_11
Caption: S1–**S6**  Complete TFactS Analysis.(XLSX)  Click here for additional data file
Genes (157): AR, ARNT, ARX, ATF1, ATF2, ATF3, ATF4, BRCA1, CDKN1A, CDX2, CEBPA, CEBPB, CEBPD, CEBPE, CEBPG, CREB1, CREBBP, CREM, CTNNB1, E2F1, E2F2, E2F3, E2F4, E2F6, EBF1, EGR1, EGR2, EP300, EPAS1, ERG, ESR1, ETS1, ETS2, ETV4, FEV, FLI1, FOS, FOSL1, FOXA2, FOXM1, FOXO1, FOXO3, FOXO4, GABPA, GATA1, GATA2, GATA3, GATA6, GLI1, GLI2, HBP1, HES1, HIF1A, HLF, HNF1A, HNF1B, HNF4A, HOXA1, HOXA5, HOXB1, HOXC8, HOXD3, ID1, ID2, ID3, JUN, JUNB, JUND, KLF15, KLF16, LEF1, MAZ, MEF2A, MITF, MYBL1, MYBL2, MYC, MYOD1, NFATC1, NFATC2, NFE2L2, NFIA, NFIC, NFKB1, NFYA, NOTCH1, NOTCH2, NR1H2, NR1H3, NR1H4, NR2F1, NR2F2, NR5A1, OLIG1, ONECUT1, PAX3, PAX5, PAX6, PAX8, PGR, POU1F1, POU2F1, POU2F2, POU5F1, PPARA, PPARD, PPARG, RARA, RARB, RARG, RBPJ, REL, RELA, RELB, REST, RFX1, RUNX1, RUNX2, SMAD1, SMAD2, SMAD3, SMAD4, SMAD7, SOX10, SP1, SP2, SP3, SP4, SPI1, SREBF1, SREBF2, STAT1, STAT2, STAT3, STAT5A, STAT5B, STAT6, TBP, TCF7, TCF7L2, TEAD1, TEF, TF, TFAP2A, TFAP2B, TFAP2C, THRA, THRB, TP53, TRPS1, USF1, USF2, VDR, WT1, YY1, ZBTB16, ZNF148
